Source: Rummagene, which extracts columns of genes from supplementary tables. Genes are given as human symbols even where the study used another organism, and not in the table's order.

Genes (7): DLL3, TGFB1, NCAM1, CHI3L1, TIMP1, OLIG2, ASCL1
Column: pone.0115687.s005.docx-0-Genes
Caption: of these genes in the IHC/FISH-based PN and MES group (Fig. 4A and B, **S2 Table**)  qRT-PCR data (n = 20) used to calculate the 9-gene PN/MES signature.(DOCX)  Click here for additional data file

Genes (17): CHI3L1, VIM, CHGA, DLL3, GFAP, EGFR, OLIG2, CD44, FN1, NEFL, SYP, PTEN, NF1, NES, STAT3, MET, TOP2A
Column: pone.0115687.s004.docx-0-Antibody
Caption: serum in 1% BSA/PBS and then incubated with anti-DLL3 (diluted 1∶200 in 1% BSA/PBS; **S1 Table**)  Antigen retrieval methods and primary antibodies used for IHC and IF analyses.(DOCX)  Click here for additional data file

Paper: PMC4278713
